Paper: PMC12796306
Source: Rummagene, which extracts columns of genes from supplementary tables. Genes are given as human symbols even where the study used another organism, and not in the table's order.

Column: 41467_2025_67913_MOESM1_ESM.pdf-0-S3
Genes (5): RPS13, RPS24, RPS21, RPS15, RPS26
